Source: Rummagene, which extracts columns of genes from supplementary tables. Genes are given as human symbols even where the study used another organism, and not in the table's order.

Genes (16): ADAM9 AKT1 ALCAM BCL2 CD24 CNR1 CRISP3 ESR1 EZH2 FOLH1 HDAC2 MME MUC1 SDC1 SPINK1 TCEAL1
Column: bjc2014588a.nxml--Marker
Caption: two data points (stromal and epithelial immunoreactivity), resulting in 30 biomarkers for further validation (**Table 1**)  Overview of selected prognostic markers for prostate cancer: original studiesADAM9AKT1ALCAMAR(nuclear)AR(stromal)BCL2CB1RCD10CD24CD138CRGACRISP3E-CADHERINER-alphaER-betaEZH2HDAC2HSP-27Ki-67MUC1N-CADHERINNFkBp21p27p53PSMASPINK1Vimentin

Paper: PMC4453620
